Paper: PMC7992817
Gene lists read by software from the paper's tables and supplementary files (Rummagene). Names were converted to human gene symbols, whatever the organism studied; row order is not kept.

Column: 12885_2021_Article_7905.nxml--Genes_Official_Symbols
Caption: samples of mortal CRL-2097/TR with and without EML4-ALK expression (Supplementary Fig. S9A; Supplementary Table S**1**)  Pathway analysis of differentially expressed genes showing that EML4-ALK regulates different downstream pathways in mortal and immortalized human fibroblastsaMX1CXCL3BMP2IL1BMMP3GBP2IFIT1OAS1CFHITGA1
Genes (18): ACTN4, IFI27, MLKL, GBP5, SOCS3, OAS2, HLA-F, IL15RA, CXCL5, IFI35, PLAT, IRF7, NTN4, TNFSF10, BIRC3, IRF1, C1S, MX2

Column: 12885_2021_Article_7905.nxml--Unnamed_4
Genes (13): HSPA6, OAS2, ACTB, BDKRB2, TAP1, OASL, SOCS3, CSF2, OAS1, IL1B, RSAD2, CCL8, COL4A2

Column: 12885_2021_Article_7905.nxml--Unnamed_5
Genes (15): OAS3, TNFSF10, COL4A2, CXCL10, OAS1, IFIT1, CXCL11, IRF7, CXCL3, IFIT2, IFI30, GBP7, PLAU, HSPG2, HSPA6

Column: 12885_2021_Article_7905.nxml--Unnamed_6
Genes (12): BST2, GBP1, A2M, COL4A1, RIGI, TNFSF10, MX1, IFIT3, CSF2, CCL3, INHBA, OAS3

Column: 12885_2021_Article_7905.nxml--Unnamed_7
Genes (13): CSF3, CXCL8, IRF7, IFITM1, COL11A1, IRF1, FLNA, C1R, GBP4, OAS3, RIGI, IL1B, MX1

Column: 12885_2021_Article_7905.nxml--Unnamed_8
Genes (12): SERPING1, JUNB, ISG20, OAS1, CXCL10, MYL9, RSAD2, GBP2, TNFSF13B, HLA-F, IRF7, SOCS3

Column: 12885_2021_Article_7905.nxml--Unnamed_9
Genes (9): IL24, CXCL10, ISG15, IFI6, CXCL8, IFIH1, OASL, COL11A1, PROS1

Column: 12885_2021_Article_7905.nxml--Unnamed_10
Genes (10): CXCL3, MX1, IFIT1, IL1B, ITGA1, CFH, MMP3, BMP2, OAS1, GBP2
